Gene lists read by software from the paper's tables and supplementary files (Rummagene). Names were converted to human gene symbols, whatever the organism studied; row order is not kept.

Genes (11): AKR1B10 EDN1 SLC43A1 NUPR1 STING1 SNTB1 GAPDH AKR1C3 GALNT5 AMIGO2 VIM
Column: OncolRes-33-64463.nxml-Table_3-Construct

Paper: PMC12712664
